Paper: PMC2613005
Gene lists read by software from the paper's tables and supplementary files (Rummagene). Names were converted to human gene symbols, whatever the organism studied; row order is not kept.

Column: v1.xml-Table_1-Human
Genes (13): APLP2 CACNA1E CASZ1 CDH22 MBNL2 PHLDB3 PRKCZ SP3 SPESP1 TRIM38 ZFP62 ZFPM1 ZSCAN10
